Paper: PMC10838440
Source: Rummagene, which extracts columns of genes from supplementary tables. Genes are given as human symbols even where the study used another organism, and not in the table's order.

Column: 12967_2024_Article_4934.nxml-Table_1-Gene_symbol
Genes (13): IMPDH1 IMPDH2 MYC HPRT1 ADSS2 GMPS PRPS1 PPAT ADSS1 ADAR ADSL PRPS2 APRT
